Paper: PMC8261504 (part 154 of 183)
Source: Rummagene, which extracts columns of genes from supplementary tables. Genes are given as human symbols even where the study used another organism, and not in the table's order.

Column: ADVS-8-2101458-s006.xlsx-S_Table_8_1_TCGA-Unnamed_319
Caption: Supporting Table 8.1  Click here for additional data file
Genes (317): ABCE1, ABCF1, ABHD3, ACOT7, ACYP2, ADAMDEC1, ADGB, ADGRG6, AKR1B10, AKT1, ALDH18A1, ANAPC10, ANKRD1, ANKRD27, ANXA8L1, ARHGAP12, ASPM, ATP1B2, ATP4A, ATP6V1A, AURKB, AXL, BBC3, BCAR3, BCL9, BLCAP, BLNK, BMP2, BOC, BRCA1, BRIX1, C1QTNF9, CAMTA2, CAP1, CARD19, CARM1, CASK, CASP1, CASP12, CCDC93, CCL5, CCNA2, CCND3, CD44, CD59, CDC40, CELF6, CENPA, CENPL, CEP57L1, CEP89, CERS6, CFAP65, CLNS1A, CLPTM1L, CLSTN2, CMTM6, COL1A2, COL27A1, CORIN, CORO1B, CPSF1, CRIPTO, CRTAM, CRYGB, CRYZL1, CTNND1, CXCL11, CXCL2, DCLK1, DEK, DHCR7, DHH, DNAJA2, DNAJC4, EDNRB, EEA1, EGLN1, EGR4, EHD2, ELK3, ENDOG, ERRFI1, ESD, ESPL1, ETS2, EXOSC2, EXOSC7, F12, F2RL1, FADS3, FAM91A1, FBLN2, FCER2, FGFR1, FLCN, FLVCR2, FUS, FZD4, G6PD, GATA3, GBX1, GGTA1, GIMAP5, GIPC1, GJB2, GLUD1, GMCL1, GNA15, GNB3, GNB4, GOSR2, GPRASP1, GPRC5C, GRB2, GRIN3B, GRWD1, H2AC18, HADH, HAUS8, HCK, HEMK2, HEXA, HEXB, HIF1AN, HOMER1, HOXB1, HSPA6, HSPA8, ICAM4, ID2, IDH3A, IDI1, IGFBP3, IL10RA, IL17RD, ILF2, IRF2BPL, ITGA4, KBTBD8, KCNJ15, KIAA0319L, KIF2A, KIF9, KLHL41, KRT81, KRTAP5-3, LAMB1, LAMB2, LARP7, LGR6, LIMS1, LMF1, LPA, LPCAT1, LRTOMT, LUM, LYZ, MAFB, MAML2, MCCC1, MCM6, MEI1, MELK, METTL2A, MLIP, MMP1, MMP23B, MMP3, MORN5, MPST, MRE11, MRPL23, MRTO4, MTDH, MTHFR, MTREX, MUC1, MYOD1, MYRIP, NAPEPLD, NCEH1, NDUFAF3, NEBL, NIPAL2, NPC1, NRIP1, NUFIP2, NUP214, NUP85, NUP93, OGFR, OPN3, OPN4, OR4D9, OR51G2, OR7C2, PALLD, PAPSS1, PARP4, PCSK6, PDLIM5, PDPR, PDS5A, PDZRN3, PGRMC2, PIDD1, PKD2L1, PLA2G7, PLXDC1, PMM1, PNMT, POLA2, POU5F1B, PPAN, PPP1R7, PRKAA1, PRKACA, PRKACG, PRPSAP1, PSMB6, PSMD4, PTPN1, PTPRE, PWWP3B, RAB11A, RAB27B, RAB5IF, RAB6A, RAD18, RANBP9, RBBP8, RBCK1, RBL1, RBM15B, RDH10, RFC4, RNASE4, RNF126, ROBO1, ROCK2, RPL29, RPL37A, RPS25, RPS7, RUBCNL, RXYLT1, SASH1, SCGB1D2, SEC24D, SERPINF1, SF3B2, SIK3, SIL1, SLC16A1, SLC16A14, SLC16A5, SLC39A10, SLC39A6, SLC44A1, SLC46A3, SLC6A3, SLC8B1, SLIT3, SLURP1, SMG1, SMURF1, SNX5, SOX9, SPRR1B, SSPN, STC2, STXBP3, STYX, TDRD7, TFRC, THBD, THEM4, THYN1, TIMELESS, TIPARP, TIPRL, TMEM256, TMEM67, TMTC1, TNFSF11, TNFSF9, TPP1, TRIM24, TRIP12, TRRAP, TSFM, TSLIG3A, TTC39A, TTK, TYMS, UBE2L3, UBE2T, UBQLN3, UGCG, UGGT2, UROS, USF1, USF3, WASF1, WASHC4, WDR55, WSB2, XBP1, YIPF4, YIPF6, ZC3H7A, ZNF177, ZNF253, ZNF573, ZNF577, ZNF695

Column: ADVS-8-2101458-s006.xlsx-S_Table_8_1_TCGA-Unnamed_320
Caption: Supporting Table 8.1  Click here for additional data file
Genes (312): ABHD3, ACSL3, ACSS2, ACTR6, ADAMDEC1, ADAMTS9, ADGRB2, AEN, AGPS, AGR2, AHCY, AK4, AKR1C2, ALK, ANKMY2, ANKRD30A, ANKRD54, ANP32B, AP1G2, AP4B1, AP4E1, AP5M1, ARHGEF11, ARMCX4, ARPP19, ASB4, ASPM, AXIN1, BARD1, BAZ1B, BMAL1, BMP2K, BORA, BPHL, BRINP2, BSPRY, C11orf21, C2CD2, CA4, CACFD1, CALD1, CCDC34, CCDC86, CD1D, CD209, CD44, CDHR4, CDKN2C, CDYL2, CELF2, CEP70, CERS5, CES2, CFB, CFDP1, CFI, CHEK1, CHTOP, CILP, CNTN3, COL6A2, CPED1, CREB3L2, CSGALNACT2, CSRNP2, CTBP2, CXCL5, CYTH1, DDN, DIMT1, DIRAS3, DKK1, DLX2, DNAJC1, DNAJC2, DPP4, DUOX1, DYNLL2, EDC3, EEIG2, EFHB, EFHD2, EID1, EIF3J, EIF4G3, EML5, ENO1, ENTPD1, FGF11, FKBP4, FLT3, FN1, FOLR1, FTH1, FUT9, FYN, GABPB1, GABRP, GAREM2, GCH1, GJC1, GK, GKN1, GLI2, GLIPR1, GNAI1, GNG3, GOLGA2, GPR137C, GPR146, H2BC12, H2BC5, HADH, HCST, HEY1, HHIPL2, HJURP, HNRNPH2, HPSE, HSF2, HTR1A, IFIT5, IFT122, IFT74, IKBKB, IL13RA1, IL33, INTS13, IRF5, IRF8, IRX3, ITGA4, ITGB3, ITGB4, ITGB5, ITM2C, ITPR1, ITSN2, JADE3, KCNK15, KCNMB4, KCTD10, KHK, KIF2C, KITLG, KLF4, KPNA3, LAMB1, LAMB3, LEFTY1, LGI2, LIMK1, LIN52, LRG1, LRP5, LRRC34, LRRIQ3, LSM5, MAGEF1, MANF, MAPK8IP2, MAPRE2, MARK2, MASP1, MAST1, MATR3, MICU1, MINDY2, MKNK2, MMP2, MOK, MRPL20, MRPL49, MRPS12, MRPS18C, MT2A, MTFP1, NACA, NBPF1, NCOA6, NDN, NDUFA7, NF1, NFYA, NIPBL, NMRK2, NMU, NNMT, NR2F2, NRL, NTN4, OGT, OR10R2, OR51E2, OSTM1, OXCT1, P2RY14, P4HA2, PAGR1, PALLD, PAQR4, PARP14, PAX8, PCGF2, PEA15, PFDN6, PHLDA1, PIH1D2, PIP, PIP4K2C, PIPOX, PITPNB, PLD4, PLD6, PLET1, PMF1, PPM1E, PRC1, PRKACB, PRKAG2, PRKAR1A, PRPF40A, PRPS1, PRPSAP2, PRRC1, PRXL2A, PSMA5, PSMB7, PSMD8, PSMD9, PTGDS, PTGER4, PTPRE, PTPRM, PTX3, PURA, R3HDM1, RAB11FIP5, RAB31, RAD51AP1, RASL10A, RER1, RGN, RGS5, RIPPLY3, RPL18A, RPS21, RPS8, SACM1L, SAP30, SCARB1, SCYL2, SERPINB5, SERPINE1, SLC25A46, SLC28A2, SLC46A3, SLC66A3, SLC6A6, SMARCA4, SMPDL3A, SNRPA, SNRPB, SOX3, SPG21, SRSF2, SSBP2, STK10, STX10, SVIL, SWSAP1, TBCC, TBP, TC2N, TGM2, THAP3, TJP2, TLE3, TLE4, TMEM14B, TMEM37, TMEM40, TMEM62, TNFRSF9, TNFSF12, TNP2, TOB2, TOM1, TPM2, TPX2, TRA2B, TRIM26, TRIM38, TRIP13, TROAP, TTC5, TTPAL, TUBA1A, TUBG1, UCMA, UGT2B15, UNC93B1, USE1, VPS35, VPS37C, WDFY1, WDHD1, WDR74, XCL1, ZBTB6, ZFAND5, ZNF607

Column: ADVS-8-2101458-s006.xlsx-S_Table_8_1_TCGA-Unnamed_321
Caption: Supporting Table 8.1  Click here for additional data file
Genes (314): ABCA1, ABCA9, ABCB6, ACIN1, ACOX2, ADAMTS1, ADGRG2, ADH1B, ADK, AFG2A, ALDH1A3, ANGPTL3, ANKRD18A, APOOL, AQP3, ARFGAP3, ARHGAP39, ARL6IP6, ATAD1, ATP10A, ATP11A, ATP11B, AVPR1B, AXIN2, AZIN1, B3GALT5, B4GALT5, BCAP31, BCL2L1, BIVM, BOLA2, BRIX1, BTG1, BTG3, C2CD2, C5, CA8, CACNA2D3, CADM1, CAV2, CCDC50, CCDC87, CCDC88A, CCL11, CD7, CDCP1, CENPA, CEP78, CERS6, CFI, CHD1, CHD4, CHRM4, CHRNB2, CLC, CMKLR2, COL5A2, COPA, CR1, CUL1, CX3CR1, CXXC5, CYP4F3, DAZAP2, DCTN4, DDX42, DEPTOR, DLG5, DNAAF4, DNAJC4, DNMT1, DNPEP, DYNLL1, EBPL, ECEL1, EDNRB, EEF1E1, EHD2, EIF4E, ELF1, ELK3, ELMO1, EML4, EMP2, ENPP2, ENPP4, ENSA, EPB41L4B, ERBB2, ESR1, EXOC5, FADS2, FAM13A, FANCA, FHDC1, FHL1, FLNA, FNBP4, FNTB, FOXC2, FOXQ1, G2E3, G6PD, GALC, GCA, GID4, GMFB, GNAI2, GNG11, GNG4, GOLT1B, GPAM, GPATCH11, GPR15LG, GPRC5B, GPSM2, GRHL1, GRK4, GRK5, GRWD1, GSTP1, GTF2H2, H2AC6, HADH, HIC2, HK1, HLA-E, HMMR, HNRNPDL, IFI30, IGFBP7, IL33, ITM2B, KCNA6, KDM6A, KLF6, KLHDC1, KLHL14, KRT33A, KRTCAP2, LDHB, LDLRAD4, LGI3, LIMA1, LIMS1, LMO3, LONP2, LPCAT1, LYPLA1, LYRM2, LYSET, MAGED1, MAP2K3, MAPK6, MAPKBP1, MASP2, MASTL, MED22, MIS18BP1, MLH1, MOCS3, MRAS, MT1F, MTPAP, MYD88, MZT2B, N4BP1, NAB2, NASP, NDFIP2, NDUFAF4, NEFH, NKX3-2, NR2F2, NR4A2, NRIP1, NSUN4, NUP214, NXF1, ODF2, OGA, OPTN, OR4P4, OR7C1, OSBPL2, P2RY6, PCBD2, PCDHA9, PCM1, PCMT1, PDE10A, PDE3B, PDGFC, PEAK1, PHC2, PI4KB, PIK3C2A, PLAAT2, PLCL1, PLEKHA5, PLPBP, PLXDC1, PNLIPRP1, PNRC2, POLDIP2, POLE, POT1, PPARG, PPP4R3B, PRICKLE1, PRKACG, PRKAR1B, PRKCA, PRKX, PRSS23, PSMB5, PSMB6, PSMB8, PTPRJ, PYGB, QKI, RAB5B, RAB5IF, RAD51AP1, RBAK, RBM38, RCN1, RGS7, RIDA, RIGI, RIPPLY3, RNASE4, RNFT1, RPA2, RPL27A, RPL9, RPS26, RPS3, RPS9, SELENBP1, SELPLG, SEMA3B, SEMA5A, SERINC5, SET, SF3B4, SGIP1, SGSM3, SKIC8, SKP2, SLC16A3, SLC17A5, SLC1A1, SLC1A4, SLC6A7, SLC71A1, SLC9A6, SNRNP200, SNX18, SOCS6, SOX10, SPARCL1, SPATA20, SPINT2, SPP1, SSH1, SSRP1, ST13, STC1, STK3, STRBP, STRN, SUSD6, SYMPK, SYNCRIP, SYTL2, SYVN1, TBX2, TFB2M, TGFB1, TGFB1I1, TMEM150C, TMEM208, TMEM43, TMEM64, TNFSF13, TOP3A, TOX, TP63, TRIM16, TRIM2, TSEN34, TXN, UBR5, VASP, WDCP, WDR86, WEE1, WLS, WSB2, XCL1, YJU2B, YWHAQ, ZBED8, ZC3H13, ZER1, ZFAND2A, ZFP36L2, ZNF12, ZNF496, ZNF641, ZNF646, ZNF652, ZW10

Column: ADVS-8-2101458-s006.xlsx-S_Table_8_1_TCGA-Unnamed_322
Caption: Supporting Table 8.1  Click here for additional data file
Genes (307): AAAS, ABHD11, ABLIM3, ACOD1, ACSL4, ADAMTS1, ADO, ADRA2C, AIFM2, ANAPC15, ANKRD46, ANXA2, AOC3, APBA2, APBB1IP, ARHGAP12, ARHGEF11, ARHGEF26, ASNS, ATOH8, ATP1B1, ATP5ME, ATP6V0B, ATP6V1B2, AVEN, BDNF, BIRC5, BNIP2, BUB3, C14orf132, CA3, CA5B, CACNG4, CAMK1, CCDC28A, CCN5, CCNE1, CCNYL1, CD34, CD47, CD59, CDC16, CDC25C, CDK2, CDKN3, CENPW, CERS6, CFAP52, CHI3L2, CHPF, CKAP2, CKS2, CLEC10A, CLIC3, CNIH3, COBL, COPA, CREB3L2, CSNK1G2, CSRP1, CTBP2, CWF19L1, CX3CL1, CYBB, DAB2, DAZL, DBF4, DBNL, DCLK1, DDB2, DDX3X, DDX5, DGKD, DHFR, DIP2C, DOCK1, DRAXIN, DUSP1, E2F1, ECT2, EFNA1, EIF2S1, EIF4G1, EMSY, EPM2AIP1, ERH, ERI1, ESF1, ESRRA, F2R, FABP7, FAT1, FBXL5, FCRLA, FERRY3, FGF13, FLT4, FMOD, FOXO1, FXR1, GADD45B, GALE, GARRE1, GCHFR, GCNT2, GINS2, GJB6, GLI3, GNAI3, GNAS, GNG5, GOLGA1, GPAT4, GPBAR1, GPR68, GRHPR, GRK2, GSDMB, GSDME, GTF2A2, GTF3C6, GTPBP2, GULP1, HAND2, HDAC2, HERC4, HIRA, HLA-DQB2, HNF1B, HNRNPA3, HNRNPDL, HOXA10, HOXC4, HRH3, HSD11B2, HSDL2, HTATIP2, ID1, IFI16, IFI27, IGFBP6, IGFBP7, IKBKE, INHA, INO80, IRF6, JPT1, JUND, KCTD2, KDM5B, KIF16B, KIF23, KLK7, KRT15, KRTAP21-1, KXD1, LAPTM5, LCOR, LEFTY2, LGR4, LMO4, LNPEP, LPP, LSM4, LUC7L3, MANEAL, MANSC1, MCM5, MED10, MEP1A, MET, MGAT4B, MICB, MOBP, MRC2, MRPS2, MRS2, MSANTD2, MTBP, MTERF4, MYC, MYEOV, NACC2, NDEL1, NDUFAF4, NDUFB7, NDUFS2, NIPA2, NIPAL2, NME6, NMI, NSD3, NTN4, OGA, OLFML3, OR4C15, OR51A2, OR51E1, OR5AU1, OXTR, PATL2, PCDH18, PCDH7, PCNX3, PDGFA, PDZK1, PGD, PGK1, PHF23, PICALM, PLD1, PLEKHA7, POLR3GL, PPP1R15B, PPP2R1B, PPP4R3B, PPWD1, PRKAR2A, PRKCA, PSMB9, PTPRO, R3HDM1, RABGAP1, RABGGTA, RAD51AP1, RAI14, RAP2C, RBM14, RBM17, RECK, RECQL4, REXO2, RMND5A, RNASE2, RP2, RPL37A, RPS10, RPS8, RSRC1, RUNX1, SACK1C, SCFD1, SCHIP1, SCUBE1, SECISBP2, SERINC5, SERTAD4, SGO2, SHB, SHMT1, SLC16A1, SLC16A6, SLC39A13, SLC39A6, SLC6A9, SMCHD1, SNAPC1, SNCB, SNX4, SPICE1, SPIRE1, SPTBN1, SSTR2, STIP1, STK4, STUM, STXBP3, SYNPO2, TBXA2R, TGFA, TGFBR2, THBS1, TIMP3, TM4SF1, TM4SF20, TM4SF4, TMEM67, TMSB4X, TNFAIP1, TNFRSF11B, TNFSF10, TNFSF13B, TNRC6B, TPD52, TPGS2, TPRG1L, TRA2B, TSPO, TTC27, UBA6, UBB, UBE2B, UBE2N, UGCG, ULK3, VAC14, VDR, VIM, VPS13B, VPS41, VSIR, WWC1, ZEB1, ZNF335, ZNF514, ZNF618, ZNF652

Column: ADVS-8-2101458-s006.xlsx-S_Table_8_1_TCGA-Unnamed_323
Caption: Supporting Table 8.1  Click here for additional data file
Genes (310): ABHD14A, ACADM, ACTA1, ADAMTS6, ADD3, AGR2, ALAS2, ALDH1A3, ANGEL1, ANP32A, ANXA8, AP3M2, APEX2, AQP1, AQP3, AQP9, ARL6IP5, ARRB2, ASXL1, ATM, ATP10D, ATP11B, ATP6V0B, ATP6V1B2, ATP6V1G1, ATP8A1, ATXN3, AURKB, BAG1, BCL7C, BSG, BUB1B, C11orf21, C12orf75, C2orf42, CA14, CADM1, CANX, CAPN5, CAPRIN1, CAV1, CCDC69, CCL8, CCPG1, CCT8, CD2AP, CD55, CDC5L, CDC6, CDCP1, CEBPG, CEP43, CETN2, CHERP, CHKA, CIB1, CLCF1, CLDN4, CLEC11A, CLEC2D, CNOT2, COG4, COL11A1, COX7A1, CPEB2, CPOX, CREM, CROT, CSGALNACT1, CTLA4, CTNNAL1, CXCL12, CYRIB, DAP, DBNDD2, DDX1, DDX21, DENND1A, DEPDC1, DHFR, DIMT1, DOCK4, DUOX1, E2F4, EHBP1L1, EIF4E2, EMP2, EPB41, ETF1, FADD, FAR2, FBL, FBXO21, FBXO3, FECH, FEM1B, FERMT2, FGFR4, FH, FIGN, FMO3, FOLR1, FSCN1, GAMT, GAPDHS, GASK1B, GCH1, GIPR, GJB3, GK, GLRX, GNAL, GNB1, GNG7, GORASP1, GRIA3, H4C1, HDAC2, HELLS, HHAT, HINT1, HLA-DRA, HNRNPU, HPN, HPRT1, HPS5, HPSE, HSD17B11, HUNK, HYAL2, IDH1, IFI35, IL2, ILF3, IPO11, IQGAP2, IST1, ITCH, ITGB2, JADE1, KIR2DL2, KLHL21, LAMB1, LANCL1, LEMD1, LITAF, LMNB1, LPL, LPP, LRFN3, LRP5, LRRC3B, LSM4, LSM5, LSR, LTB4R, LYVE1, MAGI2, MAP3K7CL, MASP1, MATN4, MCL1, MCM5, MEAK7, MEGF9, MELTF, MEP1B, MFSD2A, MMP1, MOV10, MPLKIP, MRPL2, MRPS7, MTCL1, MYO9B, NAP1L3, NBPF10, NBR1, NCKAP1, NDUFS4, NFAT5, NFE2L3, NKG7, NUAK1, NUCB2, NUP188, OR4A5, OR52A1, OR52I2, OVOL2, PAK1, PALS1, PAQR4, PARM1, PARPBP, PDLIM4, PDXDC1, PERP, PGS1, PLEC, PNPLA6, PPARD, PPARGC1A, PPM1K, PPP2R1B, PPP2R3C, PRICKLE2, PRIM1, PRKAR1B, PRKAR2B, PRPF4, PSMB10, PSMB4, PSMB9, PSMD12, PTDSS2, PTOV1, RAB3D, RAD1, RAD18, RAD51C, RBBP6, RBM43, RBMS2, RBMX, RDH5, REPS2, REV3L, RFK, RIT1, RMND5A, RNF141, RNF32, RNPC3, RPA2, RPS11, RRBP1, RXRB, SACK1A, SBNO2, SCAMP4, SDF4, SEC14L2, SENP7, SH2D4A, SH3GL2, SHISA2, SHROOM2, SLC12A9, SLC17A3, SLC20A2, SLC25A36, SLC29A1, SLC43A3, SLC6A11, SLC6A12, SLC6A13, SMC2, SNX1, SOCS2, SPP1, SRP19, SRPK2, SRSF3, ST3GAL1, STEAP3, STIM2, STRBP, SURF4, SUSD4, SYDE2, TCEAL9, TEF, TESK1, TEX30, TGS1, TIAM1, TIGD7, TLN1, TMC8, TMEM106C, TMEM132A, TNFSF14, TRAPPC6A, TRIB1, TRIO, TTC7A, TYMS, UACA, UBASH3B, UBTF, UTRN, VASH2, VDAC3, VPS26A, VPS9D1, WAPL, WDHD1, WRN, WWP1, ZFYVE16, ZNF165, ZNF281, ZNF320, ZNF382, ZNF483, ZNF502, ZNF700, ZNF91, ZZZ3

Column: ADVS-8-2101458-s006.xlsx-S_Table_8_1_TCGA-Unnamed_324
Caption: Supporting Table 8.1  Click here for additional data file
Genes (312): ABHD17A, ACOX1, ACP7, ACSL5, ACTA2, ACTL6A, AKAP19, ALDH1L1, ALG13, ANKS1A, ANXA1, AP1B1, AP5M1, API5, ARFGEF2, ARHGAP5, ASH1L, ATAD2, ATP11B, ATP6V1H, AURKB, B3GAT3, BARD1, BCAR1, BCOR, BCR, BIRC5, BPIFB4, BUB3, C5orf24, CADPS2, CBLL1, CCDC80, CD47, CD58, CDH2, CDO1, CENPB, CERK, CHCHD7, CHD7, CHI3L2, CLDN1, CLEC12A, CMAS, COL4A5, COL5A2, CPD, CPE, CPNE8, CRABP2, CREBL2, CRLS1, CRMP1, CSRNP1, CSRP1, CTSB, CXCR5, CYP17A1, CYTH4, DCTN1, DDX3Y, DENND11, DGAT1, DHRS3, DLG1, DNAJC3, DRC4, DUSP10, DZANK1, E2F5, EDARADD, EDEM2, EIF5B, ENO3, EOGT, EPHA4, ESR1, ETNK1, EXOC3L2, EYA4, F2RL2, FERRY3, FGF2, FKBP9, FOS, FOXD4L3, GABRA2, GATM, GBF1, GBP2, GCSH, GDF15, GHR, GINS1, GINS3, GNAO1, GNG10, GNG7, GNMT, GON7, GPLD1, GPN1, GSTT2, GULP1, H2AZ1, H4C3, HBG1, HDAC9, HEY1, HGFAC, HIKESHI, HINT1, HNRNPAB, HNRNPDL, HPGD, HR, HS3ST6, HS6ST3, HSPH1, ICAM2, IFIT2, IGL, IL6R, INHBA, INKA2, IQSEC1, ITGA3, ITGA7, ITGB8, ITPR2, JADE3, JPT1, KATNAL1, KCNC2, KCNE1, KDM3A, KDM3B, KIF15, KIF22, KLF7, KNDC1, KTN1, LBP, LIMK2, LMBRD1, LMOD1, LRCH3, LRPAP1, LTBP2, LYPLA1, MAGEA12, MAP1LC3C, MAPK14, MARVELD2, MAST1, MICU2, MMP1, MORC3, MPI, MRPL55, MRPS2, MT1X, MTHFD2, MTMR9, MTOR, MUTYH, MYH14, NASP, NBPF1, NEK9, NFYC, NKAPD1, NLGN4X, NOTCH3, NPFFR1, NPNT, NR2F6, NRARP, NRG1, OLFML3, OR2H2, OR4A16, OSTM1, PACRGL, PAMR1, PAPPA2, PCF11, PDE1B, PECAM1, PERP, PFKFB2, PGLYRP1, PGM3, PGR, PIGU, PIN4, PKNOX1, PLPP3, PLSCR1, PNRC1, POLA1, POLG2, POSTN, PPCDC, PPP1R2, PRKCA, PRKCE, PRKD1, PROM1, PSD3, PSMB5, PTN, PTPRO, PTTG1, RAB31, RAB6B, RAD18, RAP2B, RASA2, RBM47, RBMXL1, RECK, RECQL, REST, RHOF, RICTOR, RNASE2, RNF167, RNF4, RPL19, RPL24, RPS12, RPS6KA1, S100A1, SAC3D1, SAMD4A, SAMD9, SC5D, SDHD, SEC24D, SEC61A2, SEH1L, SEL1L3, SEMA4A, SEMA4B, SEMA6D, SEMA7A, SERPINA9, SFPQ, SIDT1, SLC16A4, SLC22A17, SLC22A23, SLC22A4, SLC25A3, SLC30A1, SLC39A14, SLC44A2, SLC6A12, SLIRP, SNCAIP, SPAG17, SPATA18, SPATS2, SRP72, SRPK2, SSB, STAT1, STRBP, SYDE1, TACSTD2, TAT, TBC1D12, TCEAL4, TERF2, THAP12, TMCC3, TMEM123, TMEM131L, TMEM151B, TNF, TNFAIP1, TNFSF15, TOB1, TP53, TRAF3IP3, TRAPPC2, TRIB1, TRIM33, TRIP12, TTC39C, TUBE1, UBA52, UBD, UBE2D3, UPK3A, UQCRC1, USP4, USP8, VIM, VMP1, VPS26A, VTA1, WNT1, XKR6, XPO1, ZMYM1, ZNF112, ZNF394, ZNF467, ZNF587

Column: ADVS-8-2101458-s006.xlsx-S_Table_8_1_TCGA-Unnamed_325
Caption: Supporting Table 8.1  Click here for additional data file
Genes (307): ABCA12, ABCC6, ACTR2, ADAM23, ADAM28, ADAM9, ADAMTSL4, ADD2, ADISSP, AGAP1, AHCY, AKAP10, AKAP13, ANK3, ANKRD42, ANXA6, APOB, APPL2, ARLN, ASAP1, ATP6V0E1, ATP6V1D, BEX4, BFSP1, BICDL1, BLNK, BLZF1, BMP2, BRI3BP, BTG1, C6orf15, CAPN1, CCDC138, CCKAR, CCN1, CCN2, CCND1, CCT6A, CD14, CD163, CD48, CDC25C, CDCA7L, CDK19, CDK2AP1, CDK3, CDKL3, CEACAM21, CELF1, CENPE, CHST9, CIDEB, CLCN4, CLEC12B, CLIC2, CLTRN, CMKLR1, COPS3, COX7A1, CR2, CRACDL, CRIM1, CSRP1, CTH, CXCL1, CXCR5, CYB5R2, DAG1, DAPK2, DDOST, DENND2B, DENND5A, DIAPH3, DIRAS3, DPEP1, E2F3, EEF2KMT, EHBP1, EIF4ENIF1, ELL, ELL2, EP300, EPS15L1, ERBB2, ERN1, EXT1, EZR, FADS3, FAIM, FAM229B, FARP1, FAS, FECH, FOXP1, FSCN1, GABRQ, GADD45G, GATA2, GBE1, GBX2, GGH, GGT1, GHR, GIP, GNA13, GNAQ, GNG11, GNG12, GPCPD1, GPR155, GPRC5A, GRN, GSTA4, GTF2IRD2, H2AC18, HAPLN1, HBP1, HEATR3, HERPUD1, HIPK2, HLA-DQB1, HMBS, HNRNPC, HNRNPDL, HOXA13, HOXA9, HOXB9, HOXD12, HSD11B2, HSP90AA1, IDE, IFIT1, IL18, INF2, INTS3, IPO8, IRF9, IRS1, JUNB, KBTBD11, KHDRBS3, KIF2A, KIF4A, KIT, KNTC1, KRT35, LAPTM4B, LCP1, LRRC42, LSG1, MAGED1, MAGOHB, MAN1A2, MAP3K4, MAP4K4, MCM2, MEAK7, MED21, MEGF9, MELK, MMP10, MRPL28, MTDH, MTMR1, MYBL1, MYH9, MYO19, NDOR1, NF2, NFKBIA, NOL9, NOX1, NREP, NRXN2, NUDC, OR4A15, OR4S1, ORC6, P3H1, PAX4, PCBP2, PCTP, PCYT1A, PDE4DIP, PEG10, PERP, PEX3, PFAS, PHF6, PIH1D1, PIM3, PIR, PKDREJ, PLAAT5, PLBD1, PLEKHJ1, PLIN2, PLK2, PLP2, PLS3, POLA1, POLR2A, PPA1, PPL, PPP2R5C, PPP3CA, PRKCB, PRMT6, PSAP, PSMB7, PSMC1, PSMD8, PSMF1, PSTPIP2, PTPN11, PTPRE, RAB8A, RAD1, RAE1, RARA, RBM3, RECQL4, RERE, RFC2, RIC8A, RMND5A, RNASET2, RNFT2, RPL17, RPS10, RPS13, RPS15A, S100A10, SAMSN1, SCAMP1, SCAPER, SEC23IP, SEC24A, SEMA6C, SERPINA5, SERPINB5, SH3KBP1, SHTN1, SLC12A2, SLC25A37, SLC26A4, SLC27A3, SLC32A1, SLC36A1, SLC7A1, SMOX, SMPD4, SNAI2, SNRPD1, SNX10, SPARCL1, SPATA6, SPCS1, SPCS2, SPTLC2, SS18, SSTR1, STIM2, STOM, STXBP1, SUPT6H, SYN2, SYT6, SYTL2, TBCC, TEKT3, TEX2, TGOLN2, TIMELESS, TMEM100, TMEM109, TMEM14A, TMEM97, TMSB15A, TNFSF18, TOB2, TOM1L1, TP53BP1, TPK1, TRAK2, TRIO, TSHZ2, TSPAN9, TUBA1B, UBA2, UBE2D1, UBE2K, UBE2T, UBQLNL, UCK2, UQCRC1, USP15, USP18, WAS, XYLT1, ZBTB20, ZCCHC24, ZKSCAN2, ZNF22, ZNF250, ZNF264, ZNF566

Column: ADVS-8-2101458-s006.xlsx-S_Table_8_1_TCGA-Unnamed_326
Caption: Supporting Table 8.1  Click here for additional data file
Genes (305): AAGAB, AARS1, ABCB8, ABCC8, ABCG1, ACBD3, ACKR1, ACOT8, ACSL1, AHR, AIFM2, AIMP2, AIRIM, AKT2, AMBP, APIP, APLP2, ARPP19, ASAH1, ATF3, ATXN3L, AUTS2, B3GNT2, C14orf132, C16orf90, C6orf120, CA13, CACNA1I, CALD1, CCDC174, CCL5, CD24, CD44, CDC27, CDHR5, CDR2, CENPU, CFAP299, CFD, CGN, CHSY1, CIRSR, CLDN3, CLDN4, CLEC14A, CLN3, CMC2, CNRIP1, COPZ2, COX6A2, CPNE1, CRADD, CTSD, CUL4B, CXCL14, CXCR4, CYP2A6, DCP2, DDIT4, DEUP1, DHX58, DHX9, DIMT1, DSPP, E2F2, ECEL1, EFNA5, ELAC2, EMC2, EMP2, ENPP5, EPN2, ETS2, EVX2, EZH2, FADS6, FAH, FBXO11, FBXO6, FBXW9, FEN1, FGD3, FGF2, FOSL1, FOXI1, FTL, FUT1, FXYD5, GCDH, GCK, GEMIN2, GFI1, GHR, GLRA3, GLTP, GNA12, GNAI2, GNAS, GNAZ, GNGT1, GPD2, GREB1, GREM2, GRIA3, GSX2, GUCY1A1, GUSB, H1-2, H2BC5, HELZ2, HJURP, HLA-F, HNF1B, HNRNPAB, HOXA10, HOXB13, HSP90B1, IARS1, IER3, IFIT2, IFIT3, IFT25, IL1A, IL1R1, IL1RN, IL20RA, IL27RA, ILF3, INKA1, IRAK1, ISG20, ITGB3BP, ITPK1, JMJD6, KCNMA1, KIF16B, KIF23, KLF4, KLHDC9, KLHL18, KNSTRN, KPNA1, LANCL2, LCP2, LGMN, LHFPL6, LIF, LPCAT3, LSM14B, LTBP1, MAGEB2, MBLAC2, MED29, MED7, MIER1, MMP1, MMP11, MPEG1, MR1, MRPL3, MRPS12, MRPS16, MRTO4, MSC, MSX2, MT1E, MT1F, MYLK, N4BP2L1, NAGA, NAMPT, NICN1, NINJ2, NIPSNAP3B, NME4, NPL, NR1H3, NR6A1, NRG1, NUP50, OAS1, OCIAD1, OPA1, OR10W1, OR2T6, OR52N1, PALMD, PAPSS2, PARG, PARL, PCMTD1, PDCD10, PDCD4, PDLIM1, PDZD2, PEBP4, PGAM1, PHIP, PIGF, PLA2G1B, PLA2G7, PRDM1, PRDX3, PRIM1, PRKCD, PRKD2, PRPF40A, PRSS3, PSMC2, PTP4A2, PTPN1, PTPN12, PTPRU, RAB10, RAB1A, RALB, RAN, RGS19, RIOK1, RIPK3, RNF128, RPL21, RPS12, RPS14, RRM2, RSRP1, RTL8C, RWDD3, SASH1, SCG5, SCNM1, SCNN1A, SCRN1, SELL, SERPINE1, SF3B6, SGO2, SHCBP1, SHH, SIPA1L3, SIX6, SLC25A5, SLC38A1, SLC39A6, SLC4A10, SLC7A2, SLITRK5, SNAI2, SOCS1, SOCS2, SP140L, SPATA31G1, SPECC1, SRSF5, SSTR5, ST3GAL2, STX4, SUMO1, SYNJ2, SZRD1, TBC1D17, TCF4, TFAM, TFDP1, TFPI2, TGFB1I1, TLL2, TM7SF3, TMEM107, TMEM268, TMEM97, TNFSF4, TNIP3, TNNT2, TNRC6B, TPRG1L, TRH, TRIM11, TRPC3, TSR1, TULP3, TXLNA, TXNRD1, TYMS, UBE2C, UBE2E1, UBE2M, UBE2T, UBFD1, UVRAG, WDPCP, WFDC8, WWOX, XPR1, YAP1, YPEL2, YWHAZ, ZBTB20, ZDHHC11, ZEB2, ZFP36, ZNF211, ZNF789, ZNF841, ZZEF1

Column: ADVS-8-2101458-s006.xlsx-S_Table_8_1_TCGA-Unnamed_327
Caption: Supporting Table 8.1  Click here for additional data file
Genes (305): ABCB1, ABCB8, ABCE1, ABHD8, ACTA1, ACTG1, ACY1, ADAMTS18, ADCY3, ADCY9, ADD1, AGBL2, AKR7A2, ALOX5, AMPH, ANKS1A, AREG, ARF6, ARG2, ARHGAP6, ARIH2, ARL5A, ARPC1A, ASPHD2, ATP10A, ATP2B1, ATXN1L, BACH1, BIRC5, BMP7, BNIP3L, BTG1, BTN3A2, C3orf18, CACNG2, CAMK4, CAMP, CAMTA1, CAND1, CANT1, CD4, CDC25A, CDC5L, CDCA8, CDK8, CDKN2A, CEACAM1, CELSR2, CEP41, CHCHD7, CHST2, CLEC17A, CLIC2, CNKSR3, CNOT12, COL3A1, COLGALT1, CORO1A, COTL1, CRABP2, CRTAC1, CSF2, CTDSP2, CTH, CXCL6, CXorf38, CYB5R2, DAG1, DAPP1, DCP1B, DCTPP1, DDX18, DENND2B, DEPDC1, DGAT1, DHFR, DISP3, DLGAP5, DNAH10, DPY30, DSC1, DUSP19, DUSP9, DYNLT2B, EBF3, EEA1, EEF2K, EIF4A1, ELL2, EN1, ENDOD1, ERBIN, ERMP1, ERRFI1, ESPL1, F2R, FADS3, FAM3A, FGF1, FGFR1, FIGNL1, FNDC3A, FNDC4, FNTA, FOXO6, FTSJ1, G6PD, GADD45B, GALNT3, GALR3, GATA3, GDPD3, GJA5, GNAT1, GNGT2, GPR171, GRIN3B, GRK6, GTF2IRD2, GYS1, HACD2, HEG1, HLF, HOMER3, HOXA5, HOXB2, HSPA1L, HSPA5, IDH3A, IFI30, IFNA1, IGFBP1, IL36RN, INHA, JAM2, KCNH2, KIAA0930, KLK9, LAMB1, LAMP1, LARP7, LDOC1, LPAR1, LPP, LRFN4, LRRFIP1, LRRFIP2, LRWD1, LYPLA2, MADD, MAGI1, MAP2K3, MAP2K5, MARVELD3, MAST4, MCM5, MCTS1, MELK, MEST, MFSD6, MKRN2, MMP12, MRC2, MTCH1, MUCL1, MYH6, NBEAL1, NDUFAB1, NDUFS1, NEDD4, NEU1, NKG7, NNAT, NOL7, NOTCH4, NPRL2, OLA1, OPRPN, OR2AE1, OR4C13, OSGEPL1, OXSM, P2RY12, P3H1, PAIP2B, PBX1, PCBP4, PDHB, PEG10, PGK1, PIK3CA, PKP4, PLXNA1, POLG2, POLR3G, PPIF, PPM1B, PRELID2, PRIM2, PRKCE, PRKRIP1, PRPSAP1, PSAP, PSMC3, PTPRS, PTTG1, PUF60, PUM1, RAB14, RAB31, RAB34, RAD23B, RALA, RBFOX3, RBM14, RCC2, RETSAT, RIC8A, RINL, RMDN2, RNF13, RNF145, ROCK2, RPL27, RPS15, RRM1, RRP1B, RRP7A, RUNX1T1, RUNX2, SAA4, SCN9A, SDK2, SELENOH, SETD4, SIX2, SLC16A12, SLC16A7, SLC18A3, SLC1A3, SLC25A17, SLC26A9, SLC30A3, SLC30A4, SLC34A1, SLC35E1, SLC50A1, SLC8A2, SNX13, SOD2, SPON2, SPTBN4, SRBD1, ST3GAL4, ST6GALNAC2, STEAP2, SZRD1, TBC1D16, TCEA1, TCTN2, TGFB1I1, TGFB2, TGFBI, THAP1, THBS4, THSD1, TIMM23, TKFC, TLR2, TLR6, TMEM50A, TMEM80, TMPO, TNF, TNFSF8, TOR1A, TOR1AIP1, TPD52L1, TRH, TRPC4, TSPAN9, TTLL6, TUBA3D, TUBB1, TXN2, TXNL4A, UBE2C, UBE2I, UBE3A, UBLCP1, VGLL3, WBP1L, WNT10B, XPC, XPO1, YIPF5, ZC3H3, ZER1, ZMIZ1, ZNF22, ZNF267, ZNF37A, ZNF44, ZNF513, ZNF92

Column: ADVS-8-2101458-s006.xlsx-S_Table_8_1_TCGA-Unnamed_328
Caption: Supporting Table 8.1  Click here for additional data file
Genes (299): ABCC4, ABHD14A, ACTA1, ADH4, ADH5, ADORA2B, ADRA2C, AKR1C3, AMIGO3, ANGPT1, ANKRD17, ANXA1, APBA2, APLP2, ARAP3, ARHGAP18, ASAH1, ASCL3, ASS1, ATAD2, ATF7IP2, ATG2A, ATP11C, ATP1A3, ATP2A3, ATP5ME, AURKB, BDNF, BIK, BIRC3, BKGD, BMPR2, BRIX1, BTAF1, BUB1B, CA1, CAAP1, CACYBP, CAPZA1, CCDC124, CCL4, CCL7, CCNB1, CCNB2, CCR2, CD53, CDC25A, CEBPD, CEP135, CFAP43, CHCHD3, CHEK2, CHMP4A, CHRNE, CILP, CIMIP4, CLEC18A, CLTA, CMAS, CNOT6L, COL18A1, CORO1A, CRACR2A, CRAT, CSHL1, CSN2, CSRNP1, CTH, CXADR, CYP2C9, DCTD, DDX10, DDX23, DGCR8, DHX35, DNAL1, DPM2, DUSP22, DYNC1LI2, DYNLT2B, EGR2, EHMT2, ELAVL1, ELP1, EPAS1, EPS8L1, ERMARD, ETS1, FA2H, FABP5, FAF1, FAM107B, FAM76B, FAS, FBXO32, FDPS, FEM1B, FLII, FRMD6, GABARAPL1, GAL3ST1, GATA1, GBP1, GCSH, GIGYF1, GLUD1, GNAT2, GNRH1, GRHL3, GXYLT1, H2AX, H2AZ2, HBA1, HCST, HEATR6, HIF1A, HK2, HLA-DOB, HMGCS2, HOXB2, HPRT1, HTRA1, ID3, IDH3B, IFI30, IFNA2, IGDCC4, IGF2BP3, IL1R2, INPP5E, IRAK2, ITGA4, JAG2, JUN, KCNK1, KCNS3, KHSRP, KIF11, KIFAP3, KIN, KPNA4, L1CAM, LAPTM5, LARP1, LBH, LGALS8, LIPA, LPCAT3, LPL, LRRC61, LRRN2, LY6E, MAFB, MAFF, MAGEA6, MAP3K11, MAPK9, MAST2, MB21D2, MEGF6, MGARP, MID1, MIF4GD, MIMS2, MMP13, MMP14, MMP2, MPHOSPH6, MRPL15, MT1A, MTMR9, MTUS1, NASP, NBPF3, NCOA1, NDUFA2, NHERF1, NOS2, NRIP1, NRP2, NUCB1, NUDC, NUP58, OR4C12, OR4F16, P2RY14, P4HTM, PABPN1, PALM2AKAP2, PCLAF, PCSK7, PDE4DIP, PDK1, PFDN2, PGGT1B, PIK3CB, PIK3R3, PIN4, PITX2, PKIB, PKP2, PLEKHG1, PLOD2, PLPP1, PLXND1, PNISR, PNMA2, POP7, PPIA, PRKCA, PRKCG, PRKCQ, PRMT3, PSIP1, PSMC4, PSMF1, PTDSS2, PTPRO, PXYLP1, RAB36, RACK1, RAD51C, RARRES2, RBM38, RBM47, RBPJ, RECQL, REXO4, RHOB, RILP, RIMS1, RNASE6, RNASEH2B, RNF149, RPL3, RPS15A, RPS27, RPUSD4, RRM1, RRP1B, RUNX2, SELENOW, SEMA4C, SEMA4D, SEMA5A, SETDB1, SETMAR, SGK1, SIX2, SLC16A1, SLC19A2, SLC25A11, SLC25A36, SLC26A11, SLC26A4, SLC4A4, SLC50A1, SLC5A9, SLC8A1, SMAD3, SMG7, SP100, SRRM2, SRSF6, STK33, STMN3, SUCLA2, SUMO3, SYDE2, TAB2, TAF12, TBC1D9, TBL1X, TCEAL9, TCF20, TERT, TEX19, TF, THBS3, TIMM8A, TM9SF1, TMEM120B, TNFSF9, TPBG, TPSG1, TRIM2, TRPC5, UBE2C, UBXN4, UQCRC2, VPS13B, WDR36, WEE1, WRAP53, WTAP, XRN2, ZBBX, ZBTB33, ZNF367

Column: ADVS-8-2101458-s006.xlsx-S_Table_8_1_TCGA-Unnamed_329
Caption: Supporting Table 8.1  Click here for additional data file
Genes (302): ABCB1, ABI1, ABLIM1, ACACA, ACBD3, ACSL1, ACSL5, ACTN2, ACVR1B, ADCY3, AHR, AIMP2, AK2, ALKBH1, ALS2CL, ARFGAP3, ARHGAP42, ARHGDIB, ARHGEF6, ARID5B, ASAH1, ASAH2, ASNSD1, ATP11A, ATP6V0E2, B4GALNT1, BCL2L1, BICRAL, BLVRA, BMI1, BPHL, BPIFA1, BRD4, BUB1B, BZW2, C6orf132, CAMSAP2, CASD1, CCDC39, CCL11, CCL17, CCNE2, CD24, CD276, CD37, CDC42EP3, CDC45, CDH1, CDH11, CDH3, CEBPA, CENPA, CENPI, CENPV, CEP57, CFAP251, CHI3L1, CHMP4A, CISH, CKAP4, CKB, CLEC18B, CLEC2B, CLIC1, CLINT1, CLPB, CLPX, CPE, CRIM1, CRYZ, CSF1R, CST6, CTNNAL1, CXCL1, CXCL14, CYFIP2, CYP2D6, DAW1, DENND2C, DIO2, DLG4, DTL, DUSP6, ECT2L, EEF1E1, EFNB2, ERI1, ERI2, EXOC7, FCGR2B, FGD3, FGL2, FOXF2, FUBP1, G2E3, GAGE1, GBP1, GCSH, GIGYF1, GIMAP4, GNAZ, GNB1, GNE, GNRH2, GOLT1B, GPD1L, GPR146, GPR88, GPRC5B, GPX2, GRID1, HMGN5, HPRT1, HSD17B11, HTR2B, IBTK, IDH1, IFNA4, IFT80, IL17RA, IMPA2, IRAK4, IRF8, ITM2A, ITPK1, IVNS1ABP, JUN, KAT2B, KLHL7, KLRD1, KRT19, LAMA2, LARP7, LASP1, LCN2, LDB2, LIAT1, LIPE, LMO1, LPIN2, LSM7, LY6D, LYVE1, MAP2K1, MAP4, MASTL, MELK, MLXIPL, MMP12, MMP14, MNAT1, MORN1, MPHOSPH6, MTAP, MXRA7, NAGK, NAPG, NDEL1, NF1, NIT1, NLRC4, NPR3, NPRL3, NR3C1, NRP1, NSMF, NUSAP1, OMG, OR2H2, OR6C74, OR6N2, ORC1, OSBPL5, OTUB2, P2RX7, PABPC4, PALLD, PALMD, PAX1, PCDHA1, PDGFRL, PDHX, PDXK, PEX13, PFDN6, PHLDA2, PLK2, PLPP2, PMP22, PMVK, PNRC1, POLR2F, PPIA, PPP1R18, PRG2, PRKCH, PRKG1, PRNP, PRR11, PRR5L, PSMC5, PTPN11, PUS1, PVR, QRICH1, RAB11A, RABGEF1, RAN, RAP1GAP, RAP2B, RASEF, RB1CC1, RDX, RELB, RHOA, RNF11, RNF114, RNF128, ROM1, ROPN1L, RPP30, RPS16, RPS26, RRP7A, RSF1, RSRC2, RUFY3, SAFB2, SAMD9, SCX, SDF2L1, SEC24B, SERPINB9, SFR1, SFRP1, SGPL1, SIX6, SLC43A1, SLC7A8, SLC8A3, SLCO1A2, SLCO3A1, SNAI1, SNAI3, SNN, SNX8, SOCS6, SPARC, SPPL3, SPRR2B, SPRY2, ST3GAL2, STARD8, STAT2, STMN1, SURF6, SYMPK, SYT2, TAMALIN, TCP1, TFAM, TGFB1, TIMP1, TM7SF2, TMED9, TMEM131L, TMEM156, TMEM174, TMTC2, TNFSF13, TP73, TPM4, TPO, TRAF1, TRAF2, TRAK1, TRIM14, TRIM59, TRPC6, TSLIG3B, TSPAN2, TTPA, TUG1, UBE2M, UCHL1, UCP2, UGT1A6, USP1, VAMP4, VASH2, WDR77, WFDC2, WIPF2, WIPI1, XBP1, XPO1, ZDHHC9, ZFP36L2, ZNF165, ZNF213, ZNF317, ZNF85

Column: ADVS-8-2101458-s006.xlsx-S_Table_8_1_TCGA-Unnamed_330
Caption: Supporting Table 8.1  Click here for additional data file
Genes (299): ABHD2, ACOT9, ACSF2, ACVR1B, ADAM10, ADPRS, AHNAK2, AHRR, AHSA1, AKR1C3, AKT1, AKT3, ALAS1, ALDH2, ALOX12, ANGPTL2, ANXA2, AP5M1, APOBR, APOOL, ARHGAP26, ARHGAP42, ARPC1B, ARPC3, ASAH1, ATG9A, ATP5F1C, ATXN7, AZIN1, BAG3, BCL2L13, BCL6, BHLHE40, BMERB1, BMP2, BNIP3L, BRINP2, BTRC, C11orf96, CANX, CCDC88A, CCNG1, CD99, CDK1, CDK4, CDK6, CDKN2A, CDKN2C, CEP152, CGN, CHPT1, CITED2, CLEC18C, CLSTN1, CMA1, CMTM3, CNDP1, COA5, COA8, COG8, COL13A1, COL3A1, COPZ2, COQ3, CPSF1, CREBL2, CREBZF, CRIP1, CTNNB1, CX3CL1, CX3CR1, CXCL14, CYB561, CYP17A1, DCN, DDX46, DLD, DNAI4, DOCK9, DYNC2H1, E2F5, EDEM3, EDNRA, ELOVL1, EML3, ENOSF1, EPB41L3, ERO1A, ERP29, ETV6, EXOC5, EXT1, EZH2, FAM156A, FANCF, FASTKD1, FBP2, FLNA, FLOT2, FLVCR2, FNDC4, FOXM1, FOXN3, FRMD6, FXR1, FZD2, FZD8, GDNF, GINS4, GIPR, GJA1, GLRX, GM2A, GNAI1, GNB1, GNB2, GNG11, GNRHR, GORASP2, GRN, GTF3C2, GUCY1B1, GZMM, H2BC18, H2BC21, HERC3, HLA-A, HMGN1, HMGN5, HNRNPM, HOXA13, HS3ST2, HSD17B2, IFNA5, IGFBP1, IL18, IL32, IMMT, INAVA, IQSEC3, ITGA2, ITGB1, ITM2A, ITM2C, JAK2, JUN, KAT2B, KDM4A, KIF13A, KIF4A, KL, KLF10, KLF7, KLHL41, KNTC1, KREMEN1, KRT4, KRT80, KRTAP8-1, LACTB2, LALBA, LATS2, LHX8, LLGL2, LSM12, LUC7L, LXN, LY6E, LYSMD2, MAP3K5, MASP1, MFSD1, MGARP, MMP15, MON2, MOXD1, MPZL2, MR1, MRPL34, MRPS18A, MSANTD4, MUC2, MYADM, MYCBP, MYD88, MYH10, NABP1, NAP1L1, NCOA1, NDUFA8, NEDD9, NFATC2IP, NFKBIA, NIN, NIPAL3, NOVA1, NR1I2, NRDC, NUP205, OAS1, OCEL1, OR6C3, OR6K2, OTX2, P3H3, PARVB, PCK2, PCNP, PCNX2, PDE7A, PEBP1, PEMT, PENK, PER1, PEX6, PGGT1B, PGM2L1, PIP5K1A, PLCB4, PNN, POLR1E, POU1F1, PPIG, PPP1R3D, PRKCQ, PRR13, PSMC6, PSMD9, PSRC1, PTGDR2, PXN, QSOX1, RAB11FIP4, RAB26, RAP1A, RAP2A, RARA, RASEF, RELB, RESF1, RFC4, RHBDD2, RHBDF1, RLIM, RMND1, RNF181, RPL10A, RPL14, RPS17, S100A9, SACK1H, SAP30, SCPEP1, SDHAF3, SEC22A, SHANK3, SLAMF1, SLAMF8, SLC16A7, SLC27A3, SLC2A1, SLC9A1, SMAD5, SMARCC1, SPHK2, SPRY1, SQSTM1, SSR1, STMN2, SUFU, SULF2, TCF7, TCP1, TDRP, TGFA, TGFB3, THEM5, TIPIN, TMBIM4, TMC5, TMEM184B, TMEM98, TNIK, TOP2A, TPM4, TRIM3, TRPM3, TTC3, TTLL13, TUBA4A, U2SURP, UEVLD, USP10, USP34, VEGFA, VPS37D, YWHAE, ZNF273, ZNF511
